Gene lists read by software from the paper's tables and supplementary files (Rummagene). Names were converted to human gene symbols, whatever the organism studied; row order is not kept.

Genes (15): IBA57, ATPAF2, PCK2, MRM2, NDUFS1, MFF, COQ6, SLC25A21, DGUOK, SURF1, PMPCB, FBXL4, HADHA, BCS1L, SDHA
Column: v1.xml-Table_1-Representative_genes

Genes (11): NDUFB3, SDHA, TOP3A, NDUFAF3, POLG, NDUFAF1, PCK2, MSTO1, LIG3, FBXL4, SURF1
Column: v1.xml-Table_2-Gene

Genes (23): NDUFA12, NDUFB3, NDUFAF1, NDUFA9, NDUFAF3, NDUFA8, NDUFAF6, NDUFAF2, NDUFS2, NDUFS1, ACAD9, NDUFS4, FOXRED1, NDUFB8, NUBPL, NDUFB9, NDUFA10, TMEM126B, NDUFAF5, NDUFS3, NDUFV2, NDUFA11, NDUFV1
Column: 40246_2026_1011_MOESM1_ESM.docx-0-Gene

Genes (8): LRPPRC, SCO1, COX14, TACO1, COX16, COX15, SURF1, COX20
Column: 40246_2026_1011_MOESM1_ESM.docx-3-Gene

Genes (11): MPV17, POLG2, DGUOK, MGME1, POLG, TOP3A, RRM2B, TK2, TWNK, LIG3, RNASEH1
Column: 40246_2026_1011_MOESM1_ESM.docx-6-Gene

Genes (5): OPA1, DNM1L, PNPLA8, MFF, MSTO1
Column: 40246_2026_1011_MOESM1_ESM.docx-8-Gene

Paper: PMC13587502
